Paper: PMC8975251 (part 1 of 4)
Gene lists read by software from the paper's tables and supplementary files (Rummagene). Names were converted to human gene symbols, whatever the organism studied; row order is not kept.

Column: NIHMS1784575-supplement-Supplementary_Tables.xlsx-Table_S2_Top_CpGs_EWAS_of_age-SYMBOL
Caption: We obtained methylation profiles of 382 DNA samples derived from 11 NMR tissues (**Supplementary Table 1**)
Genes (1155): PNPLA1, ACSS2, ANXA1, SOCS3, NTNG1, ZC3H3, RORB, SLC26A7, SCUBE3, PUM1, PPP2R5C, CSMD3, QDPR, DLK1, SNAP25, BCL11B, KCNN2, SNX27, MADD, RNF220, TPBGL, APBA1, ZNF692, GDF6, MVB12B, HOXA2, SLC6A5, PPP1R21, MRPS23, MDFIC2, CLCN3, NKX2-2, TOX, PRRX1, KCNK12, DPYSL3, OGT, SRRM2, SRSF4, EIF4E3, CXXC4, SOX21, BMP4, ADK, TLX1, BRMS1L, GALNT13, DHX15, MYO1D, RNF144A, FOCAD, CDH23, ARHGAP20, GRIA2, CBLN1, TWIST1, AP1G1, ZIC1, UNC79, PPP1R15B, FAP, SNX7, SNX11, SGK1, TLE3, SMAD7, ARAP3, GPR84, DRGX, PRKACA, PTPRD, MBTD1, BORA, CAMK2N1, SLC5A11, IRF2BP1, HOXC12, ZNF326, DNAJC22, SOX9, MDFIC, GRB14, PKN2, UNC5B, BTAF1, CFAP20, HOXC9, PCDH9, MRTFB, OTX1, MSI1, OLIG3, PHF14, SLC6A9, APH1A, POGZ, CELF3, TMEM174, DYRK1A, RELN, FOXG1, ADRB1, GATA6, ADD2, NFATC2, MED13, KALRN, SLC16A9, SCN3A, SLC12A5, DNMT3B, JMJD1C, GRM7, NFIA, METAP1D, CACNA2D3, NBEA, XPO7, LRP12, CHD5, ZNF407, NEUROD6, ZNF740, CCDC88A, HLX, HELZ, TLX3, BCL6B, ANO4, CDC14A, NFAT5, DPP4, SEMA6D, ZNF703, HOXC8, KIF1C, CASZ1, RALGPS1, LRP5, MVK, SLC32A1, TCF7L2, PCDHAC2, PITX1, PHIP, LCORL, WDR26, MSANTD3, HOXA4, HOXD8, TMEFF2, IL17B, RETREG2, ERI3, JADE1, ARB2A, IPO13, OPA3, SPRED1, KDM2A, CPEB4, MAFB, CCDC17, ZBTB10, CYP7B1, YAE1, SOX14, ZSWIM6, IL17RA, CREBZF, CACNA1C, ZBED5, PIK3R3, BBS4, ABTB3, YTHDF1, DCC, ELAVL4, WASF2, L3MBTL3, MICALL2, HOXB6, CLTCL1, KCNA1, LEP, GPR137, TENM4, HOXD3, BCAT1, PTH, PHOX2B, KIAA0408, PURA, RMDN1, IL20RB, HOXD9, QTMAN, ADSL, NPRL3, ZNF385B, ESM1, EIF3H, USP25, PARP6, GRIK2, SOX5, CAMKMT, YPEL3, VPS41, HTR2B, MAPRE3, MSI2, KCNH5, ADAMTS16, CADM2, MYL2, MED27, DMRT1, KCNH1, FZD1, HOXA10, RBM25, ETNK1, ARID5B, TRIM71, HOXB2, TJP1, DPYSL2, GSX1, GALM, EMX2, NCOA5, RNF144B, POU4F1, GRK5, FAM181A, UBR7, CACNA1G, RAB28, TCF21, APPBP2, FOXL2, RSBN1, SLC6A17, FOXA2, VAX1, BLTP2, ONECUT1, PDIK1L, UBR5, PLPP1, CD63, FCN1, CLDN18, EPHA3, TENM2, SLCO3A1, MNX1, PROX1, GRIK3, PDE7B, ST18, QTRT1, PEX14, HOXA9, NFIX, RAPGEF4, ARHGAP15, IGF2BP1, PGPEP1L, DMPK, GPATCH8, HABP2, CLPB, SOX4, ZRANB2, FKBP7, INHBA, CEP112, PAX2, CDH5, TSHZ1, NAA11, GRHL2, PRDM6, PKNOX2, CDKN2C, DDI2, TRPS1, FLI1, ADAM28, MSL1, ZMIZ1, SOX13, FAM53A, HSD17B12, FZD7, MEIS2, FXR1, ADCY6, PSMD11, WDR41, TMEM51, MN1, RTN4RL1, PTCHD4, CELF2, SKOR1, OLIG1, ARMC1, KCNQ3, RALGAPA2, QNG1, FYN, FOXJ3, EBF1, EPHA7, TRIP4, SMARCC2, PBX3, HGF, NAGS, SYT16, EVX2, INSM2, EN1, MAP2, PRR7, CEP170, STC1, PITX2, ARID1A, SNX10, LTBP3, GRIA1, MRPS22, NFE2L1, GNAL, SOX6, ANGEL2, EDEM3, MYCL, TBX3, ATOSB, THBS3, KCNMA1, URI1, FRYL, CISD3, GLIS1, ACACA, HOXC4, STAC3, ASTN2, MEOX2, FOXB1, KLHL29, STT3A, PRPH, ZMYM4, PTGER3, TBL1XR1, ST14, NKX1-1, CDH24, SAP130, SHISA6, LRBA, SEZ6, NTRK2, LHX1, MED13L, CADM1, ACKR1, EIF4EBP3, AGBL4, CNIH1, IFFO2, ADGRL3, C1QL3, FAM78B, TRERF1, SOX1, ZNF608, NPPC, CLVS1, OGA, OR10G6, NOG, CNNM4, SLC24A2, ZEB2, NELL2, MAPKAP1, DSCAM, ATP5MC2, POLR3A, FOXO6, MAGI2, MAP3K7, APEH, PLEKHA6, MB21D2, PARVA, ACTN1, LRP4, POU2F1, SLC7A8, NEUROD1, KCNG3, BRINP1, B3GALT2, FGF9, RCOR2, NR2E1, ZNF536, FARP1, NXPH4, NR2F2, CADM3, SCML4, ANK2, MAT2B, NCAM1, UBA3, CXXC5, TCF4, CDK13, ERBB4, PEBP1, C8A, ZC3H11A, FEZF2, HOXB7, SREBF1, RAB15, HS3ST1, FEV, MRPS9, DEPDC1B, MPPED2, DENND1A, ZFYVE26, ZIC4, SALL2, MED12, POU5F2, BRINP3, VCP, KIRREL3, RUNX2, DHX35, KCTD15, TFAP2D, RFX4, BCLAF1, ATP11B, MBNL2, SORCS3, AASDH, IER5L, IRX3, NRG3, FLRT2, HAPSTR1, BARHL2, PAX5, PAX9, ZNF521, PCDH17, LMO1, DBX1, PLD5, DLX6, TREM2, KLHL14, MRPS18A, TFAP2A, DMD, POU2F3, PSD2, SLC35B3, KCNA2, FAM222A, RAD54B, KIF5C, JARID2, CDC42BPA, VWC2L, FOXC1, GBE1, USH2A, ATP5F1A, VPS54, BNC2, VGF, ZNF503, CTDSP2, SMG1, PKHD1, ZBTB20, MECOM, FBXW7, SAMD4A, CDIN1, KMT2D, NTN1, LRPPRC, PDE1B, EVA1C, WWOX, KDR, DLX1, CD34, ETV1, FZD9, NONO, MTCH2, KIF26B, PRKACB, IQGAP1, ZFHX4, RHOBTB1, NR1D1, MDGA2, GABRA4, RBFOX1, TNIK, IGFBP7, CCDC39, ZIC2, SHISAL2B, CCDC85A, DAB1, GRAMD1B, DCHS1, PPM1B, SIX2, GIT2, BTRC, SLC4A3, ARRDC3, MED23, SLC38A6, OLIG2, NOVA2, NRN1, WDR81, CCNL1, GPC6, ERFL, GUCD1, ELAVL2, FAM241A, ATXN2, NRXN2, KIF26A, LUC7L2, NOVA1, CPLX2, CNOT9, ADAMTS6, LMO3, PATZ1, CCDC93, GRIN3A, ZBTB34, KCNU1, IKZF4, UNC80, ZBTB18, KCNH8, NTRK3, CHD3, AMMECR1L, FAM193B, CHST11, LRP2, CDH8, MSX1, CHD2, CUL9, POU4F2, PHF12, ZFPM2, MYCN, HHIP, NKX2-5, ANKFN1, PPFIA2, PRDM12, CDK5R2, RSRC1, SPATA6L, TRIQK, PTCH1, TCF24, NPAS3, AP4B1, PNKD, NALF1, GRIN2B, POU3F4, DCLK2, CCSER2, TP53INP2, GLYCTK, LSAMP, PCK2, NLGN1, ADORA2A, RASEF, RMP64, KCNH7, EBF2, TAF4B, PHACTR3, MAB21L2, HIBADH, DLG2, NKX2-3, MBNL1, KCNC4, ZMYND8, FBLN1, WSB1, SALL3, PNCK, POU3F2, PPIP5K2, TTC32, KIF3C, AGAP3, SLC17A6, ZIC5, RBM14, GPC5, LRP6, TRPM1, HOXB5, ATXN7L1, NCDN, GTPBP6, TNK2, IKZF1, FAXC, TMEM33, ZNF263, KCNN3, TERF2, GGCX, GPR26, HOXB4, BUD31, PRPF3, MARCKS, FBXW4, RIC3, GALNT6, EHBP1, RIMS2, CHRNA1, ARHGEF28, SPAG9, ESRP1, SCN9A, STARD10, STK35, HMX3, PPP1R1B, INSC, ECI2, ZCCHC7, SLC8A1, VSX2, PDE2A, ASXL2, KIF13B, MDGA1, ERC2, PAX3, TBX4, VWC2, DOCK3, DAB2IP, LRRTM2, CCT2, FGF5, SUPT5H, SYT7, BICRA, CYP26B1, POU3F1, SMIM23, MAPK14, UBTF, TENM3, PAX7, PRKG1, MSANTD2, WSCD1, SPAG17, SLC6A15, EWSR1, ZNF385D, RYBP, AADAT, CALCOCO1, SNORC, POMC, NOD2, RHOBTB2, TBR1, CEP76, CDKN3, SHOX2, ZFHX3, SSBP3, ESRRB, ACAA2, GALNTL6, FECH, OLFM3, WDR70, RNASEK, BCAS3, CRNKL1, RNF19B, RPL11, SLIT2, PIPOX, HOXC13, DNAH11, ST8SIA3, PTPRU, TBC1D5, PDSS2, TMEM63B, NRG2, PRKD1, ADGRB3, ZNF281, AMMECR1, CACNA1E, GPATCH2L, DNAJB5, NEUROD2, MAPKBP1, MAML3, CACNA1D, LIN54, KLF13, MCTP2, SLC14A2, UBIAD1, TSLIG3A, ZNF827, SCAF8, TPGS2, DPH6, PAPPA, PTPRE, PRLHR, FBXL4, TEAD3, KLF5, RAI1, KCNQ4, DLX2, CRTC2, PAX6, XPO1, DDR1, ROBO2, PTF1A, FGF8, EXOC5, SF1, TRNP1, BCOR, FNBP1L, ID1, CNTLN, LAMP5, CACNA1I, TAL1, GREM1, TSKS, BHLHE22, PANX2, PRDM16, BHLHE41, FANCL, KCNAB1, FAT3, SKIDA1, DNAJC24, DACH1, SIM1, SLC7A11, GABRA1, NRDE2, MEF2C, KCTD10, FOSB, LRP1, KCNIP1, LBX1, GPR143, FRMD3, IGF2BP3, SOBP, LMO4, F12, GRM8, UBE2Q1, LHX8, CADPS2, URM1, BACH2, NOX3, NXPH1, NR6A1, EVX1, BCL9L, DMRTA2, SORL1, GJB1, HTR6, LHX6, RFK, NIPBL, GARRE1, ZSWIM8, DNAAF10, AUTS2, ATXN7, FLOT2, MEF2D, CACNA2D2, SIK3, KLHL1, SLC1A3, DYNC1I1, PRRC2A, KLHL32, ADGRL1, FTO, PAX1, GLRA1, PTBP2, SYNGAP1, CGNL1, CDC42BPB, STAU2, EDN3, SIX1, RABAC1, PBX1, KCNJ3, PBLD, NFIB, MTF2, RBM12B, SMAD4, FBLN2, TBCA, HOXB3, HCN1, AKAP6, RORA, FIGN, NRXN3, EXOC4, SKOR2, FNDC3B, JHY, AKT3, LDB2, CDX2, SPDL1, KCNIP4, SMAD6, LHX4, SIX3, HIVEP1, SKI, ATP2B2, MSRB3, THRA, CELSR3, OTP, HES1, TSHZ2, CDCA2, HELT, SATB2, BRD10, MXI1, NHSL2, SP8, SLC39A5, HOXC11, CORO1A, RARB, PAQR3, LHFPL3, TFEC, SPTAN1, GTPBP2, DKK1, ATOH1, AMER2, ZNF618, ATRNL1, NOL4, SDK2, AHDC1, VRK2, VRK1, LTBP4, SETD5, HS6ST3, SOX12, TSHZ3, PABPC4, CRK, POFUT1, ACVR1, ASXL3, APBB1, IGSF9B, SLITRK1, PGAP2, HERC1, NTM, NRIP1, STXBP5L, PSMD7, ZKSCAN2, CA10, CETN3, SLIT1, SS18, TRIO, CHD4, CBFA2T2, KCNK2, DDHD1, SNX22, RERE, SPTBN1, NSG2, STIM1, POLG, SCRT2, MAFA, ADGRL2, CDCA7, PMFBP1, AQP4, MON1A, DHX30, TLE1, GOT1, EYA1, PRDM13, HIC1, CTNNA3, LRMDA, CCNH, TMBIM4, BCL2L11, HHAT, SMG6, RBM26, PRMT9, RRAGC, HAND2, EFNA5, EPHA5, MAP3K20, IL1RAPL1, FAM193A, SLC7A2, BIN3, CNNM2, NBEAL1, LHFPL4, LMNA, ACVR1B, CACNA1A, B3GALT6, PTGS1, SOX2, OTOA, TRIM9, PIK3C3, MRM1, PPP1R3A, SP7, MACF1, HIPK3, NR4A2, NRXN1, BRD4, WDTC1, FOXP2, PPARGC1A, CDH11, SNX24, HOXA13, HOXC10, GPATCH2, GLI1, C1orf87, POU4F3, EBF3, EIF4A2, HDAC9, NRBF2, COMTD1, ERMN, STAC, TMEM260, GATA3, GRIA4, CDK6, ACTRT3, SCLT1, ZNF207, GATA4, RAB39B, MIOS, HOXC5, HECTD3, EN2, AFG2A, NKX2-1, HDDC2, FN1, MYLK, ASIC2, E2F8, HEY1, ZNF423, NCKAP1, SYN2, FAF2, MYOF, KIZ, CAMTA1, ZNF462, HOXA11, IRX5, BCL11A, CKAP5, DLG4, UBAP2L, CAMK2A, FBXO33, CHTOP, RARA, PCCA, DPP10, SEC24C, SCN2A, SMAD2, FKBP5, TBX18, HNRNPA3, ARK2C, NKX2-8, MEIS1, MBIP, SMAD5, GBF1, PODXL, C1QL4, CTNNA2, ZBTB7A, GLIS3, DELE1, GABRB2, HECTD1, HSPA12A, MITF, TP53BP1, TLE4, CLINT1, LRRC8D, PDK4, CLPX, SLITRK3, ZNF507, CNOT1, RYR2, PLEKHA3, ZBTB16, FAM222B, GRID2, UNCX, CTDSPL, PKNOX1, TRPM3, RBMS3, GAP43, USP7, BARHL1, ISL1, CCDC171, ATG4C, LNPK, LCOR, DIAPH3, STRC, ARL4C, CELF4, YTHDF3, TWIST2, ZEB1, EEF2K, GPR85, XYLT1, SYT6, RPGRIP1L, VSTM2A, TARBP2, SORCS1, DDHD2, RBM39, KHDRBS2, KCNA3, LHX5, NKX6-1, PKDCC, EMSY, PRR16, ACBD6, SLITRK5, CIROZ, RPS12, LDB3, PLCL1, FBN1, SLC35F3, CTNND2, CSTPP1, EPHB2, COXFA4L2, ANXA6, PHETA1, PRRC2B, IRX4, PI15

Column: NIHMS1784575-supplement-Supplementary_Tables.xlsx-Table_S4_AgingProteinRNA_liver-SYMBOL
Caption: We obtained methylation profiles of 382 DNA samples derived from 11 NMR tissues (**Supplementary Table 1**)
Genes (1054): BUB3, KIF13B, SORCS1, MRRF, TRIQK, LTBP3, ELP4, GET3, ELAVL4, TAF4B, LMOD1, MED13, ASXL2, CDIN1, PPP1R3A, DLX1, UBE2Q1, PAX5, DPYSL2, NKX2-5, NOG, TSPAN5, WNT10B, GABRA1, KLHL14, HOXC4, PHETA1, LEP, PLPP1, GATA6, RHCG, GLI3, KCNK12, ATG4C, GJB1, HAND1, PKDCC, ZBTB7B, IRX5, ATP11B, ZFHX3, SLITRK3, GRK7, RNF220, ZFR, CDH22, FAM193B, RBM10, SS18, DNAAF10, GREB1L, KCNA4, ZNF407, POLL, RBM4B, LMO1, PAPPA, TCF7L2, PMFBP1, SLC5A11, LMX1B, PAX7, SLC1A3, KCNH4, HELT, BCOR, MED27, IGF2BP1, OGA, HOXB9, PLXNA2, CRTAC1, OTP, ESRRG, ASXL3, RCOR2, DLX5, CCNL1, SOX21, ZNF507, DRGX, HOXC12, INSIG2, ZFYVE26, IKZF4, RGL2, MIOS, CTNNA2, ADAMTS16, NPAS4, HOXA6, INSM1, AMPD1, KIRREL1, SNX27, ATP2B2, POLG, PITPNM3, PCDH9, SAMD4A, MRM1, MEIS2, EGR3, VPS41, IGSF9B, TOM1L2, CLVS1, OSTM1, HOXA10, LHX4, CHD4, ZBTB34, KCNH1, SLC35F3, FGF9, NR2E1, DENND1A, TFAP2A, MYC, B3GALT6, SRCIN1, NKX2-2, HCN1, CETN3, GPC6, TES, KCNIP4, VWC2L, MAPK14, WDR81, EDNRA, PTCH1, SSTR1, FZD1, NPRL3, FZD7, ZIC2, TRIM3, MIER1, EBF2, ABTB3, HAO2, SIK2, FCN1, NFAT5, CXXC4, VAX1, NOL4, CASZ1, KRTCAP3, TWIST2, GPANK1, ZC3H3, DMRT1, EEF2K, HOXB4, INSC, NOD2, GRIN2B, TRPS1, ZNF740, CCDC93, ZFP36L1, PKHD1, BARHL1, WNT2B, EN1, ASIC4, RBM26, ZMIZ1, XYLT1, MAP3K12, MAB21L2, IGDCC3, CTNND1, USH2A, ST18, EVA1C, OGT, RERE, MBNL1, PRKAB1, MCTP2, CDX2, EPHA5, PRDM16, TMBIM4, FBXL4, LRP1, ZNF618, TRPM3, CLTCL1, SLF2, ADD1, CHTOP, PIK3R3, PRPF3, PGPEP1L, TSHZ3, NLGN1, PTGER3, OVOL1, SKOR2, CLK3, SETBP1, RBM14, HTR6, ARPP21, LRBA, ADAMTSL1, AHDC1, ANXA1, HOXC10, DCLK1, LSAMP, PRDM13, CXADR, MEF2C, ATXN2L, MEIS1, PCBP3, ZNF462, EWSR1, USP25, NRXN3, POU3F1, WDR26, LHFPL3, THOC2, MEF2D, KCNC4, MYCN, PAX9, RETREG2, POU5F2, HDAC7, CCT2, WWOX, NFATC1, OLIG2, CELSR3, SMTN, PAX3, LDB2, BRINP3, LNPK, SOX11, SPAG17, RNF38, MRPS9, ZBED5, MSI1, NR4A2, FOXP2, TMEM182, SLC25A3, CD34, RARG, UBAP2L, PRDM8, ASCL1, MON1A, RAB28, HIPK3, ERBB4, RBM39, HAND2, WNT6, CNOT1, STIM1, MDFIC, MBD6, TERF2, POU2F3, WDR59, MYOF, CXXC5, SKAP2, TBX3, KMT2D, KIF3A, FBXW4, AFG2A, FRYL, PRRX1, BCL11A, WWP2, PRKACB, ZNF207, EVX2, GLI1, C2CD5, KRT10, ARHGAP15, SMAD7, SOX2, GATA3, FGF14, SLC38A3, AUTS2, HDDC2, UNC5D, EXOC5, SCUBE3, POU4F1, ADGRL3, RAI1, HOXD4, BCAS3, LMO3, GSX1, RABAC1, WLS, PLEKHA6, COPA, NEUROD2, TMEM260, SEZ6, G3BP2, KCNMA1, MFN1, ANO4, AGBL4, SMAD5, HOXB2, BBS4, MAFF, NTM, KHDRBS2, NUP93, FAF2, CDKN2C, RPGRIP1L, VSTM2A, NSD3, CBLN1, ZMYM4, POMC, POLR3A, RPL11, KIRREL3, HSPA12A, GALM, SPRED3, KCNQ4, FOXC1, MPPED2, PEX14, CSTPP1, SOX5, FOXL2, HOXD8, ZBTB7A, BAG6, C1QL3, RFX3, KLC1, CADM1, DEPDC1B, SCN5A, VASH1, HOXC11, NCDN, SYT16, GLIS1, DSCAM, HAT1, IRX3, MTF2, SOX9, KLF12, CALCOCO1, CRNKL1, ZNF827, GLYR1, MYCL, KCNA3, HNRNPC, NTRK3, BRD4, SRSF7, SMAD2, GFI1, SDCCAG8, RAD23B, GPATCH2L, IRX2, ANKS1A, NBEA, ZNF281, KCNG3, POU2F1, SLIT3, CDK12, EBF3, SLC35B3, SIX2, ORC5, TLE4, KALRN, TBC1D5, MAPKAP1, NFATC2, MSX1, PAX6, HAPLN1, SMURF1, ZEB1, GJD2, TENM3, FBXW7, ZFPM2, GALNT13, ZSWIM5, FAM222B, EHBP1, VCP, KLF13, TOE1, FEV, DNAJC24, SORL1, GPR137, ACBD6, HOXD3, MAP3K7, OTOA, NECTIN1, APOB, RIMS3, ZC3H11D, PCDH7, CMIP, EGFLAM, B3GALT2, CPEB3, WNT5A, MBNL2, MRTFB, SGK1, DDX23, CLDN14, NEUROD1, SNX24, MTERF2, PHF21A, KCNA2, BMP4, PSMB2, PARP6, STARD13, ARRDC3, KLHL1, DMBX1, ATP5MG, SCRT2, UBR4, NCKAP1, HS3ST1, TLR4, NRXN2, COXFA4L2, SLC26A7, HOXA1, HDAC9, UNCX, TTC32, FEZF2, HTR2B, RRP15, DACT1, HES7, TLX3, NRG3, EXOC6B, TSLIG3A, DLX6, SP7, CFAP52, TMEM145, DDX17, IGFBP7, JARID2, CDCA2, PRR7, PURA, STARD10, RNF19B, ID4, NKX6-1, LRRC8D, PCDH18, CACNA1G, FIGN, UBIAD1, VAPB, CAMK2A, GBF1, RYBP, ADCY6, ADAM28, TOP2A, USP7, AASDH, BOC, ATXN7L1, CUL9, LTBP1, BIRC6, EMX2, TRPC7, FKBP7, HMX2, SORCS3, HOXB3, LHFPL4, HOXC5, HOXB7, TMEM51, PEBP1, BNC2, TBR1, ZBTB16, SETD5, HIBADH, RGS8, USP21, GSX2, ELAVL2, EIF4E3, GATA2, ACSS2, GPATCH8, SIM1, HSD17B12, PRMT9, LBX1, VPS13D, ROBO1, MECOM, ACVR1, ANK1, ARK2C, BDNF, TMEFF2, POU2F2, LMO4, GAP43, HECTD4, KIF3C, MED12, SRRM2, HECTD3, BACH2, NKX2-8, SOX14, PCDHGC5, NAGS, ITCH, TOX3, PI15, IPO13, SKIDA1, KCTD12, SLC35H1, C1QL4, DUS4L, GABRA4, YAE1, IGF2BP3, OR10G6, TMEM174, DLK1, DBX1, SKOR1, YLPM1, NXPH1, HOXC9, DACH1, GSE1, TREM2, GLRA1, PKNOX2, PLEKHA5, KIAA0408, SLC17A6, MSRB3, VAC14, FAM222A, RRAGC, SMG6, FAM241A, TBL1XR1, NFIA, RELL2, MAFB, NIPBL, SMOC1, LTBP4, SCN8A, ZFHX4, FBXO11, R3HDM1, SPR, TNRC6C, KCNQ1, SFXN5, GDF6, SMARCD3, APPBP2, ZNF703, KCNH8, NEFL, DENND1B, TBCA, CALM3, KDM4A, SIX3, PCDH8, JHY, FAM181B, EYA4, SLC32A1, DEDD2, RAD54B, POU4F3, NEDD1, GREM1, TAL1, ERC2, JAKMIP1, POFUT1, NLGN2, RNF115, CCNH, VRK2, RAB11FIP2, SLC12A5, EIF4A2, FLOT2, HOXA2, LRP6, MAPRE3, PHOX2B, PDE2A, ONECUT1, FGF11, TRIM71, NAA11, CCN1, GIT2, ZEB2, KCNU1, DEFB110, ADGRB3, KCNIP1, PITX2, SFRP2, ADRA1B, AQP4, ESRP1, IKZF2, GNAL, SAP130, PDIK1L, DIAPH3, DELE1, RXRA, KCTD15, SOX6, TMED2, GFRA2, SLITRK1, RUNX2, VAV3, HEMGN, DNAJC22, SLC7A11, MINK1, NKX1-1, KDM2A, S1PR3, TARBP2, MAPKBP1, KCNH5, TIA1, TP53INP2, ZNF692, NR2F2, VPS54, ETV1, SALL2, ZNF503, SOX13, ZNF423, NPFF, THRA, PPP1R1B, ARHGEF28, QTMAN, CDH13, PSMD14, HHIP, THTPA, NEK7, MAFA, EFEMP1, CLDN18, XPO7, PHF12, TPBGL, NRARP, MCM7, CADM3, ZNF536, ZNF521, LRPPRC, HOXC6, CHST11, ZIC4, GPR61, TMEM161B, JMJD1C, EDEM3, CCND2, FAXC, MED1, TOX, INSM2, TMEM63B, F12, PPP2R3A, CSMD2, GPC5, ZBTB10, GPHN, BCLAF1, PROX1, HERC1, NEUROD6, BCL9L, PTGS1, FOXO6, HOXA7, PCCA, RSBN1, MEX3A, DAB2IP, TLX1, HOXC8, CDK5R2, TRIO, PHF14, KCTD10, LDB3, VGF, TFAP2B, NR5A1, PCDH17, HOXC13, WDR72, GRIK2, CDK6, PSMD7, OSBPL10, CRIM1, GLIS3, UTP11, HECTD1, TRERF1, CMC1, FBXO33, SNX10, SOCS3, KLF5, FOXQ1, SOBP, MXI1, ZSWIM6, GAS1, PDE3A, NKX2-3, KLHL29, HOXB6, SLC35D3, LRRC8A, BHLHE22, PDE7A, TFAP2D, WSCD1, TCF4, EML5, ACACA, CFAP20, EFNB1, NOX3, SLCO1C1, VSX2, BCL11B, QTRT1, C15orf61, JPH4, SMAD4, SSBP3, DYSF, EEF1E1, PRLHR, PPARGC1A, SLCO3A1, FOXB1, URM1, IL17B, SOX12, DLG2, SLC25A13, DLG4, PAX2, ANKFN1, RASEF, RBFOX2, NUP214, PCNX3, ATOH1, SCLT1, WASF2, SHC3, CPA2, DCLK2, PARVA, CDK18, BICRA, HOXA9, AMER2, CBFA2T2, MSI2, CELF4, PRDM6, NFIB, MICALL2, SOX4, AGAP1, ZIC1, CACNA1C, NKX2-1, UNC79, MACROD1, NTRK2, SKAP1, ACVR1B, OPA3, NR6A1, MAP3K20, FAM78A, PBX1, FGF8, HOXD1, SMAD6, RMP64, PCDH10, TNK2, HOXD9, SNX11, BTRC, ARAP3, HOXD12, CYP7B1, GRHL2, WNT1, BUD31, TSHZ1, VTI1A, EEF1A2, SGSM2, NHSL2, PRPH, SCML4, ZNF770, ZFTRAF1, GLYCTK, UBR7, GRID2, MAT2B, CNNM2, FAM53A, YARS2, CELF3, STT3A, ECI2, MAGI1, ZNF263, FOXG1, RSRC1, OTX1, KIZ, EBF4, ANTXR2, WDTC1, GBX2, URI1, CDK5R1, CYP26B1, PUM1, RFX4, CAMKMT, TSHZ2, LGI2, PDYN, CALU, PKN2, ISL1, POU4F2, PPT2, SEC24C, CDH23, ARHGAP5, KAT6B, DYNC1I1, ASXL1, FERMT2, SNX22, LRMDA, EVX1, DMRTA2, YTHDF3, EN2, TENM2, PTF1A, NOVA1, SIX1, PLAGL1, SPAG9, IRS1, TENM4, ERI3, CHD5, SPRYD3, ZNF608, SPRED1, FBLN1, ALDH1B1, ZNF326, GABRG2, FANCL, RALGAPA2, PNKD, FAM135B, HMBOX1, NTNG1, BABAM2, FOCAD, BRMS1L, SP8, NPAS3, ZIC5, BRD10, ZNF644, SHOX2, DPH6, TBX2, TWIST1, CLCF1, SP9, DDR1, GRIA4, PRKG1, NTN1, CA8, PHC2, WNT3, DBN1, ADGRL1, BCL2L11, ARB2A, CIT, SUPT5H, ACTRT3, LRRC7, LHX6, DAB1, GUCD1, VRK1, CAMK2N2, ZBTB20, FXR1, HIC1, ARL4C, PPP1R15B, HMX3, THBS3, PAX8, TLE1, CDH8, SNX7, ABCB6, EBF1, ICA1, CREBZF, HOXA13, POU3F2, MCTP1, NBEAL1, TLE3, PTPN13, PTPN14, MDFIC2, HECW2, POLR3B, MMP14, PDSS2, GRB14, ZCCHC7, GRIA1, NRXN1, NRG2, FZD9, FAM78B, L3MBTL3, MVB12B, MSL1, IRX1, DLX2, LHX5, DHX15, AP1G1, MDGA2, SNX14, YTHDF1, PDE6D, TAOK2, TFEC, EPHA3, FOXA2, KIF5C, SDK2, CNNM4, ATP5MC2, CNTN4, AGAP3, SLITRK5, SALL3, PBX3, HOXA11, CADM2, FAF1, BARHL2, SMIM23, SUPT6H, LRFN4, NFIX, ZBTB25, HS3ST2, CDH24, SOX1, STAC3
